Paper: PMC13631641
Source: Rummagene, which extracts columns of genes from supplementary tables. Genes are given as human symbols even where the study used another organism, and not in the table's order.

Column: Supplementary_Data2.pdf-0-Unnamed_1; Supplementary_Data2.pdf-0-Unnamed_2
Genes (22): ADH1B, TRAT1, OR5AP2, KRT17, KRTAP11-1, FCGR3B, OR52M1, HTR3C, JCHAIN, S100A8, OR8K5, MAS1, MS4A3, RFPL1, CEACAM3, GAST, HCAR3, FBP2, IL33, MMP10, PCDHB8, APOBEC3B

Column: Supplementary_Data2.pdf-1-Unnamed_1; Supplementary_Data2.pdf-1-Unnamed_2
Genes (25): IL36RN, CLEC5A, CSTA, IFNGR2, TSSK1B, DKK2, RASGRP3, SERPINB3, LIPN, OR8K5, OR1S2, FCGR3A, MS4A3, EDIL3, ZAN, BMP4, OR11H6, OR52M1, SINHCAF, HCAR3, OR2H1, S100A8, CYB5R2, KRTAP22-1, SLC48A1
